Source: Rummagene, which extracts columns of genes from supplementary tables. Genes are given as human symbols even where the study used another organism, and not in the table's order.

Genes (5): CCL2, CCL20, CXCL2, CXCL8, HPRT1
Column: main.nxml--Gene
Caption: TNF-α, CCL20, CXCL8, IL1β, CXCL2, and CCL2. The sequence of primers is listed in **Table 5**  List of Primer Sequences Used for Quantitative Polymerase Chain Reaction in This StudyTNF-αCCL20CXCL8IL1βCXCL2CCL2HPRTGADPH

Paper: PMC8688721
